Paper: PMC8270075
Gene lists read by software from the paper's tables and supplementary files (Rummagene). Names were converted to human gene symbols, whatever the organism studied; row order is not kept.

Column: v1.xml-Table_1-Gene_Protein
Genes (16): MBD2, SETDB1, SP140, HDAC7, TET2, HDAC9, HDAC2, HDAC3, HDAC10, DNMT1, KDM6B, EZH2, HDAC6, SIRT6, UHRF1, TRIM28

Column: v1.xml-Table_2-Gene
Genes (7): DNMT3A, HDAC7, BRD2, DNMT3B, BAZ1A, SP140, HDAC11
